Paper: PMC12472625
Gene lists read by software from the paper's tables and supplementary files (Rummagene). Names were converted to human gene symbols, whatever the organism studied; row order is not kept.

Column: pharmaceuticals-18-01363.nxml-Table_5-Gene
Genes (6): IL6, KEAP1, AKT1, GAPDH, HMOX1, NQO1
